Paper: PMC7577742
Gene lists read by software from the paper's tables and supplementary files (Rummagene). Names were converted to human gene symbols, whatever the organism studied; row order is not kept.

Column: elife-60647-fig2-data1.xlsx-three_replicate_phosphopeptides-Gene_Name
Caption: increased in LightR-Src expressing cells, but not in control cells, exposed to blue light (**Figure 2—source data 1**)  Supplementary source data for Figure 2D–F and Figure 2—figure supplements 2–4
Genes (163): CTNND1, HIPK2, CDV3, CRIP2, PRAG1, EEF1A2, SET, EPPK1, TNS1, EPHA7, EPRS1, BRK1, SCAMP3, TKT, PIK3R1, ANXA2, MAPK3, DYRK2, PFN1, GSK3A, ITSN2, DCTN2, SLC4A2, PTK6, CCDC88A, KRT18, DYRK1B, LTF, LDHB, DDX3X, NCK1, ATP1A1, DENND2B, PGK1, EEF1D, PI4KA, ACKR3, MAPK7, PEAK1, UMPS, CSRP1, MAPK11, SRSF1, VIM, RAB8A, KRT14, HNRNPF, MPZL1, DDB1, INPPL1, EGFR, LCK, ALB, PXN, MAPK1, RPLP0, SSH2, ARHGAP35, TARS1, GSTP1, ENO1, CLASP2, ALDOA, ARPC3, PKM, HSPD1, CDK5, GIT1, PRPF31, IGF1R, GDI2, ACP1, PKP3, CNN3, PALLD, CASKIN2, FER, MAPK14, SASH1, EPHA2, DCTN3, RIN1, TLN1, UBE2E2, TXNRD1, GARS1, FLNB, CTTN, PARD3, ENO3, EPB41L2, NEDD9, CDK2, CNOT12, CAP1, GPRC5A, TNK2, PLCG1, ACTG2, RAPH1, PPP1R12A, CRIP1, PARVA, ELMO2, BCAR1, MYH9, C5orf15, CRKL, CAV1, TNS4, IRS2, AXL, KIAA1217, VCL, MEMO1, PRDX1, SRSF9, CTNNA1, EIF3L, SHB, TJP2, POTEF, SLC38A2, DYRK1A, SLC4A1AP, KRT7, CDKL5, AGFG1, PIK3R2, SHC1, BCAR3, ERBIN, ANXA5, KRT17, HSP90AA1, GJA1, TES, ADAM9, FLNA, VTA1, STAT3, HIPK3, ACTB, TMEM106C, MAPK12, CFL1, CSTF2, TMEM106B, PTK2, RPL10A, TNS3, PRP4K, PAK1, RPL15, PSMA2, PDLIM5, KIRREL1, LDHA, ANKS1A, LPP, DYRK3, G6PD, TRIOBP
